Paper: PMC4832592
Source: Rummagene, which extracts columns of genes from supplementary tables. Genes are given as human symbols even where the study used another organism, and not in the table's order.

Column: lmw009.nxml--PE
Caption: list of antibodies used and the antibody combination in each tube are shown in **Table 1**  Antibodies Used and Antibody Combination Per Tube, Used With Specimens From the Patient, a 4-Year-Old BoyIgG1CD34CD33CD8CD5CD19CD38
Genes (5): ANPEP, CD19, CD22, CD4, CD7

Column: lmw009.nxml--APC
Genes (6): CD19, CD33, CD34, CD38, CD5, CD8A
